Source: Rummagene, which extracts columns of genes from supplementary tables. Genes are given as human symbols even where the study used another organism, and not in the table's order.

Genes (8): EGFR ROS1 ALK ERBB2 RET MET KRAS BRAF
Column: mco-22-05-02837.nxml-Table_I-Gene

Paper: PMC11948471
